Paper: PMC10687407
Source: Rummagene, which extracts columns of genes from supplementary tables. Genes are given as human symbols even where the study used another organism, and not in the table's order.

Column: Table_3.docx-0-Gene_names
Caption: identified 18 overlapping proteins from three independent RNA pull-down experiments ( Figure 4B ; **Table S3**)  Click here for additional data file
Genes (17): NELFE, PDIA5, CHD7, HMGXB4, CDC40, IMP4, MED14, SREK1IP1, UTP11, INO80C, DHX35, PHRF1, ARID2, BPTF, NFRKB, ELP3, RNF2
